Source: Rummagene, which extracts columns of genes from supplementary tables. Genes are given as human symbols even where the study used another organism, and not in the table's order.

Genes (10): IFNA7, KCNJ1, LPP, MAP1B, RMI2, SHANK1, SLC38A1, SLCO4A1, SMCO3, SPECC1L
Column: 41540_2019_90_MOESM4_ESM.xlsx-CRC_GeneSets-Unnamed_944
Caption: of the data, the clusters of co-expression (subsequently referred to as modules, Supplemental Table **2**)  Supplemental Table 2

Genes (9): KCNJ6, LRCH2, MAP2, RNASEH2A, SHBG, SLC38A2, SMAD6, SMIM11, SPESP1
Column: 41540_2019_90_MOESM4_ESM.xlsx-CRC_GeneSets-Unnamed_945
Caption: of the data, the clusters of co-expression (subsequently referred to as modules, Supplemental Table **2**)  Supplemental Table 2

Genes (10): IFNA14, KCNJ12, LRIG1, MAP3K3, RNASEH2C, SHH, SLC38A9, SMAD7, SMIM32, SPN
Column: 41540_2019_90_MOESM4_ESM.xlsx-CRC_GeneSets-Unnamed_946
Caption: of the data, the clusters of co-expression (subsequently referred to as modules, Supplemental Table **2**)  Supplemental Table 2

Genes (10): IFNA21, KCNJ13, LRP1, MAP3K7CL, RNF26, SIGLEC10, SLK, SMAP1, SMTNL1, SREK1
Column: 41540_2019_90_MOESM4_ESM.xlsx-CRC_GeneSets-Unnamed_947
Caption: of the data, the clusters of co-expression (subsequently referred to as modules, Supplemental Table **2**)  Supplemental Table 2

Genes (9): IFNL2, KCNK13, LRP12, MAP3K8, RNF40, SMC3, SMIM24, SNCA, SRGAP1
Column: 41540_2019_90_MOESM4_ESM.xlsx-CRC_GeneSets-Unnamed_948
Caption: of the data, the clusters of co-expression (subsequently referred to as modules, Supplemental Table **2**)  Supplemental Table 2

Genes (10): IFNW1, KCNK16, LRRC7, MAP4, RNF121, SIGLEC11, SMC4, SMOC2, SNCG, SRGAP3
Column: 41540_2019_90_MOESM4_ESM.xlsx-CRC_GeneSets-Unnamed_949
Caption: of the data, the clusters of co-expression (subsequently referred to as modules, Supplemental Table **2**)  Supplemental Table 2

Genes (9): IGDCC3, KCNK17, LRRC8A, MAP4K4, RNF126, SIL1, SMC6, SMPD3, SRRM2
Column: 41540_2019_90_MOESM4_ESM.xlsx-CRC_GeneSets-Unnamed_950
Caption: of the data, the clusters of co-expression (subsequently referred to as modules, Supplemental Table **2**)  Supplemental Table 2

Genes (8): IGF2BP1, KCNMB2, LRRC15, MAP7D1, SIRT5, SMIM10L1, SMTNL2, SNRNP35
Column: 41540_2019_90_MOESM4_ESM.xlsx-CRC_GeneSets-Unnamed_951
Caption: of the data, the clusters of co-expression (subsequently referred to as modules, Supplemental Table **2**)  Supplemental Table 2

Genes (9): IGFBPL1, LRRC17, MAP9, RNF169, SIX1, SMNDC1, SNAPC3, SNX8, SRSF5
Column: 41540_2019_90_MOESM4_ESM.xlsx-CRC_GeneSets-Unnamed_952
Caption: of the data, the clusters of co-expression (subsequently referred to as modules, Supplemental Table **2**)  Supplemental Table 2

Genes (9): IGSF5, KCNQ3, LRRC32, MARK4, RNF214, SMPD2, SNCAIP, SNX22, SRSF11
Column: 41540_2019_90_MOESM4_ESM.xlsx-CRC_GeneSets-Unnamed_953
Caption: of the data, the clusters of co-expression (subsequently referred to as modules, Supplemental Table **2**)  Supplemental Table 2

Genes (8): IGSF10, KCNRG, LRRN4CL, MATN3, ROPN1, SMUG1, SORCS2, SSH2
Column: 41540_2019_90_MOESM4_ESM.xlsx-CRC_GeneSets-Unnamed_955
Caption: of the data, the clusters of co-expression (subsequently referred to as modules, Supplemental Table **2**)  Supplemental Table 2

Genes (7): IKZF4, KCTD16, LSAMP, MAX, SLC2A6, SOX1, STAG1
Column: 41540_2019_90_MOESM4_ESM.xlsx-CRC_GeneSets-Unnamed_956
Caption: of the data, the clusters of co-expression (subsequently referred to as modules, Supplemental Table **2**)  Supplemental Table 2

Genes (9): IL1RAPL1, KCTD21, LTBP1, MB21D2, RPL14, SLC2A11, SNRNP27, SNTB1, SPACA3
Column: 41540_2019_90_MOESM4_ESM.xlsx-CRC_GeneSets-Unnamed_957
Caption: of the data, the clusters of co-expression (subsequently referred to as modules, Supplemental Table **2**)  Supplemental Table 2

Genes (8): IL1RAPL2, KDM6B, LTBP2, RPL18, SLC4A9, SNRPF, SNX30, SPACA9
Column: 41540_2019_90_MOESM4_ESM.xlsx-CRC_GeneSets-Unnamed_958
Caption: of the data, the clusters of co-expression (subsequently referred to as modules, Supplemental Table **2**)  Supplemental Table 2

Genes (9): IL33R, KHDRBS2, LTBP3, RPL18A, SLC5A11, SNRPG, SORCS3, SPAG8, STARD9
Column: 41540_2019_90_MOESM4_ESM.xlsx-CRC_GeneSets-Unnamed_959
Caption: of the data, the clusters of co-expression (subsequently referred to as modules, Supplemental Table **2**)  Supplemental Table 2

Genes (9): IL9, LUM, MCC, RPL28, SLC6A3, SNX4, SORL1, SPAG11A, STK36
Column: 41540_2019_90_MOESM4_ESM.xlsx-CRC_GeneSets-Unnamed_960
Caption: of the data, the clusters of co-expression (subsequently referred to as modules, Supplemental Table **2**)  Supplemental Table 2

Genes (9): IL10, LURAP1, MACF1, MCF2L2, RPL36, SLC6A11, SNX14, SOSTDC1, SUDS3
Column: 41540_2019_90_MOESM4_ESM.xlsx-CRC_GeneSets-Unnamed_961
Caption: of the data, the clusters of co-expression (subsequently referred to as modules, Supplemental Table **2**)  Supplemental Table 2

Genes (9): IL11RA, KIAA1210, LYVE1, MCHR1, NHERF2, RPL37A, SOD1, SOWAHA, SUGP2
Column: 41540_2019_90_MOESM4_ESM.xlsx-CRC_GeneSets-Unnamed_962
Caption: of the data, the clusters of co-expression (subsequently referred to as modules, Supplemental Table **2**)  Supplemental Table 2

Genes (10): ELAPOR2, IL17A, LZTS2, MDFIC, RPL38, SLC12A1, SON, SOWAHC, SPATA2L, SUN1
Column: 41540_2019_90_MOESM4_ESM.xlsx-CRC_GeneSets-Unnamed_963
Caption: of the data, the clusters of co-expression (subsequently referred to as modules, Supplemental Table **2**)  Supplemental Table 2

Genes (9): IL17C, MAB21L2, MEDAG, RPS3, SLC12A3, SORD, SOX4, SPATA21, TRMT9B
Column: 41540_2019_90_MOESM4_ESM.xlsx-CRC_GeneSets-Unnamed_964
Caption: of the data, the clusters of co-expression (subsequently referred to as modules, Supplemental Table **2**)  Supplemental Table 2

Genes (9): IL17RC, KIF5A, MACF1, MEF2A, RPS5, SP1, SP5, SPATA31C2, SWT1
Column: 41540_2019_90_MOESM4_ESM.xlsx-CRC_GeneSets-Unnamed_965
Caption: of the data, the clusters of co-expression (subsequently referred to as modules, Supplemental Table **2**)  Supplemental Table 2

Genes (10): IL19, KIF6, MAF, MEF2C, RPS6KA4, SLC14A1, SP6, SPAST, SPATC1, SYMPK
Column: 41540_2019_90_MOESM4_ESM.xlsx-CRC_GeneSets-Unnamed_966
Caption: of the data, the clusters of co-expression (subsequently referred to as modules, Supplemental Table **2**)  Supplemental Table 2

Genes (10): IL20, KIF21B, MAFB, MEF2D, RPS6KB2, SLC16A8, SPAG1, SPATS2, SPEF1, SYT12
Column: 41540_2019_90_MOESM4_ESM.xlsx-CRC_GeneSets-Unnamed_967
Caption: of the data, the clusters of co-expression (subsequently referred to as modules, Supplemental Table **2**)  Supplemental Table 2

Genes (8): IL21, MAFF, RPS6KL1, SLC16A11, SPAG4, SPC24, SPNS3, TAF1C
Column: 41540_2019_90_MOESM4_ESM.xlsx-CRC_GeneSets-Unnamed_968
Caption: of the data, the clusters of co-expression (subsequently referred to as modules, Supplemental Table **2**)  Supplemental Table 2

Genes (9): IL22, MAGEE1, MEGF8, RPS9, SLC17A9, SPAG16, SPC25, SPPL2C, TANC1
Column: 41540_2019_90_MOESM4_ESM.xlsx-CRC_GeneSets-Unnamed_969
Caption: of the data, the clusters of co-expression (subsequently referred to as modules, Supplemental Table **2**)  Supplemental Table 2

Genes (7): IL25, MAGEH1, MEGF10, SLC18A3, SPATA2, SPRED1, TAOK1
Column: 41540_2019_90_MOESM4_ESM.xlsx-CRC_GeneSets-Unnamed_970
Caption: of the data, the clusters of co-expression (subsequently referred to as modules, Supplemental Table **2**)  Supplemental Table 2

Genes (8): IL36B, KIR2DL3, MAGEL2, MEIS1, SLC22A6, SPATA6L, SPRR2B, SPRY4
Column: 41540_2019_90_MOESM4_ESM.xlsx-CRC_GeneSets-Unnamed_971
Caption: of the data, the clusters of co-expression (subsequently referred to as modules, Supplemental Table **2**)  Supplemental Table 2

Genes (9): IL36G, KIR2DL5A, MEIS2, RPUSD1, SLC22A7, SPINK1, SPSB2, SRD5A2, TARBP1
Column: 41540_2019_90_MOESM4_ESM.xlsx-CRC_GeneSets-Unnamed_972
Caption: of the data, the clusters of co-expression (subsequently referred to as modules, Supplemental Table **2**)  Supplemental Table 2

Genes (8): IL36RN, KIR2DS1, MEIS3, RPUSD4, SLC22A31, SPINK5, SRPK3, TAS2R14
Column: 41540_2019_90_MOESM4_ESM.xlsx-CRC_GeneSets-Unnamed_973
Caption: of the data, the clusters of co-expression (subsequently referred to as modules, Supplemental Table **2**)  Supplemental Table 2

Genes (7): IL37, KIR2DS2, MAMDC2, RRAS, SLC24A1, SPOPL, SRSF3
Column: 41540_2019_90_MOESM4_ESM.xlsx-CRC_GeneSets-Unnamed_974
Caption: of the data, the clusters of co-expression (subsequently referred to as modules, Supplemental Table **2**)  Supplemental Table 2

Genes (9): INA, KIR2DS3, MAN1C1, MEOX1, RRM1, SLC25A41, SPRED2, SRSF9, SSTR5
Column: 41540_2019_90_MOESM4_ESM.xlsx-CRC_GeneSets-Unnamed_975
Caption: of the data, the clusters of co-expression (subsequently referred to as modules, Supplemental Table **2**)  Supplemental Table 2

Genes (9): INHA, KIR2DS5, MANBA, MEOX2, SLC25A42, SPTBN5, SRSF10, SSU72L3, TBC1D30
Column: 41540_2019_90_MOESM4_ESM.xlsx-CRC_GeneSets-Unnamed_976
Caption: of the data, the clusters of co-expression (subsequently referred to as modules, Supplemental Table **2**)  Supplemental Table 2

Genes (8): INHBC, MAOB, MERTK, SLC25A47, SPTY2D1, SSB, ST3GAL2, TBC1D32
Column: 41540_2019_90_MOESM4_ESM.xlsx-CRC_GeneSets-Unnamed_977
Caption: of the data, the clusters of co-expression (subsequently referred to as modules, Supplemental Table **2**)  Supplemental Table 2

Genes (9): ITPRID2, KIRREL2, MAP1A, MFAP2, RRP8, SLC26A1, SQSTM1, STEAP1B, TBCCD1
Column: 41540_2019_90_MOESM4_ESM.xlsx-CRC_GeneSets-Unnamed_978
Caption: of the data, the clusters of co-expression (subsequently referred to as modules, Supplemental Table **2**)  Supplemental Table 2

Genes (9): FYRD1, INPP5D, KLB, MAP1B, MFAP4, RSL1D1, SLC26A9, SRC, ST7L
Column: 41540_2019_90_MOESM4_ESM.xlsx-CRC_GeneSets-Unnamed_979
Caption: of the data, the clusters of co-expression (subsequently referred to as modules, Supplemental Table **2**)  Supplemental Table 2

Genes (9): INSL3, KLC3, MAP2, MFAP5, SLC27A5, SRI, STAM, STIM1, TCAF1
Column: 41540_2019_90_MOESM4_ESM.xlsx-CRC_GeneSets-Unnamed_980
Caption: of the data, the clusters of co-expression (subsequently referred to as modules, Supplemental Table **2**)  Supplemental Table 2

Genes (10): INSL4, KLF1, MAP3K3, MFGE8, RSPH14, SLC38A3, SRPX2, STAMBP, STXBP5L, TCERG1
Column: 41540_2019_90_MOESM4_ESM.xlsx-CRC_GeneSets-Unnamed_981
Caption: of the data, the clusters of co-expression (subsequently referred to as modules, Supplemental Table **2**)  Supplemental Table 2

Genes (9): INSM2, KLF14, MAP3K7CL, RSPRY1, SLC39A7, SRSF6, STAMBPL1, SULT1C2, TCF25
Column: 41540_2019_90_MOESM4_ESM.xlsx-CRC_GeneSets-Unnamed_982
Caption: of the data, the clusters of co-expression (subsequently referred to as modules, Supplemental Table **2**)  Supplemental Table 2

Genes (8): IQCF1, KLHDC7A, MAP3K8, RUVBL2, SLC52A1, SS18L1, STARD7, SULT4A1
Column: 41540_2019_90_MOESM4_ESM.xlsx-CRC_GeneSets-Unnamed_983
Caption: of the data, the clusters of co-expression (subsequently referred to as modules, Supplemental Table **2**)  Supplemental Table 2

Genes (10): DRC9, KLHL11, MAP4, MGP, S100A11, SMCO3, SSBP4, STC2, SVOP, TDRD6
Column: 41540_2019_90_MOESM4_ESM.xlsx-CRC_GeneSets-Unnamed_984
Caption: of the data, the clusters of co-expression (subsequently referred to as modules, Supplemental Table **2**)  Supplemental Table 2

Genes (9): IQCH, KLHL22, MAP4K4, MICAL2, SMIM11, SSUH2, STIL, SYCE1, TEP1
Column: 41540_2019_90_MOESM4_ESM.xlsx-CRC_GeneSets-Unnamed_985
Caption: of the data, the clusters of co-expression (subsequently referred to as modules, Supplemental Table **2**)  Supplemental Table 2

Genes (10): IQSEC3, KLHL41, MAP7D1, MICU3, SAAL1, SMIM32, ST6GAL1, STRAP, SYCE1L, TEX12
Column: 41540_2019_90_MOESM4_ESM.xlsx-CRC_GeneSets-Unnamed_986
Caption: of the data, the clusters of co-expression (subsequently referred to as modules, Supplemental Table **2**)  Supplemental Table 2

Genes (9): CIMIP4, KLK3, MAP9, MINDY2, SAC3D1, SMTNL1, ST14, STRN, SYCE3
Column: 41540_2019_90_MOESM4_ESM.xlsx-CRC_GeneSets-Unnamed_987
Caption: of the data, the clusters of co-expression (subsequently referred to as modules, Supplemental Table **2**)  Supplemental Table 2

Genes (9): ITGA10, KLK4, MARK4, SAE1, SNCA, STAU1, SUB1, SYP, TFDP3
Column: 41540_2019_90_MOESM4_ESM.xlsx-CRC_GeneSets-Unnamed_988
Caption: of the data, the clusters of co-expression (subsequently referred to as modules, Supplemental Table **2**)  Supplemental Table 2

Genes (8): ITIH2, KLK5, MARVELD1, SAFB, SNCG, STK4, SUCLG1, SYT5
Column: 41540_2019_90_MOESM4_ESM.xlsx-CRC_GeneSets-Unnamed_989
Caption: of the data, the clusters of co-expression (subsequently referred to as modules, Supplemental Table **2**)  Supplemental Table 2

Genes (7): ITIH4, KLKB1, MATN3, SAMD1, STK38, SUMO1, SYTL4
Column: 41540_2019_90_MOESM4_ESM.xlsx-CRC_GeneSets-Unnamed_990
Caption: of the data, the clusters of co-expression (subsequently referred to as modules, Supplemental Table **2**)  Supplemental Table 2

Genes (9): ITPKC, KLLN, MAX, SARS2, SNRNP35, STK38L, SUMO3, TAC4, TIA1
Column: 41540_2019_90_MOESM4_ESM.xlsx-CRC_GeneSets-Unnamed_991
Caption: of the data, the clusters of co-expression (subsequently referred to as modules, Supplemental Table **2**)  Supplemental Table 2

Genes (9): IVL, KRT1, MB21D2, SART1, SNX8, STMN3, SUPT3H, TAF3, TIGD1
Column: 41540_2019_90_MOESM4_ESM.xlsx-CRC_GeneSets-Unnamed_992
Caption: of the data, the clusters of co-expression (subsequently referred to as modules, Supplemental Table **2**)  Supplemental Table 2

Genes (8): JPH3, KRT2, SBNO2, SNX22, STOX1, SUPT7L, TAF13, TIPRL
Column: 41540_2019_90_MOESM4_ESM.xlsx-CRC_GeneSets-Unnamed_993
Caption: of the data, the clusters of co-expression (subsequently referred to as modules, Supplemental Table **2**)  Supplemental Table 2

Genes (8): KALRN, KRT4, MITF, SCAF1, STRA6, SUPV3L1, TARS3, TLE3
Column: 41540_2019_90_MOESM4_ESM.xlsx-CRC_GeneSets-Unnamed_994
Caption: of the data, the clusters of co-expression (subsequently referred to as modules, Supplemental Table **2**)  Supplemental Table 2

Genes (9): KRT5, MCC, MKX, SCAMP4, SORCS2, STRADB, SUV39H2, TAS2R5, TLK1
Column: 41540_2019_90_MOESM4_ESM.xlsx-CRC_GeneSets-Unnamed_995
Caption: of the data, the clusters of co-expression (subsequently referred to as modules, Supplemental Table **2**)  Supplemental Table 2

Genes (9): KAT7, KRT7, MCF2L2, MLLT11, SCGB1D2, SOX1, STT3B, SYDE2, TMC1
Column: 41540_2019_90_MOESM4_ESM.xlsx-CRC_GeneSets-Unnamed_996
Caption: of the data, the clusters of co-expression (subsequently referred to as modules, Supplemental Table **2**)  Supplemental Table 2

Genes (10): KAZN, KRT13, MCHR1, MMP2, SCYL1, SPACA3, STX3, SYNCRIP, TBXA2R, TMEM17
Column: 41540_2019_90_MOESM4_ESM.xlsx-CRC_GeneSets-Unnamed_997
Caption: of the data, the clusters of co-expression (subsequently referred to as modules, Supplemental Table **2**)  Supplemental Table 2

Genes (10): KCNA1, KRT33B, MDFIC, MMP11, SDHAF1, SPACA9, STX16, TACC2, TCEA2, TMEM63A
Column: 41540_2019_90_MOESM4_ESM.xlsx-CRC_GeneSets-Unnamed_998
Caption: of the data, the clusters of co-expression (subsequently referred to as modules, Supplemental Table **2**)  Supplemental Table 2

Genes (10): KCNA2, KRT34, MEDAG, MMP13, SDHAF2, SPAG8, STX19, TAF1B, TEKT2, TMEM81
Column: 41540_2019_90_MOESM4_ESM.xlsx-CRC_GeneSets-Unnamed_999
Caption: of the data, the clusters of co-expression (subsequently referred to as modules, Supplemental Table **2**)  Supplemental Table 2

Genes (8): KCNA4, MEF2A, MMP14, SDHD, SPAG11A, SULT1B1, TAF5, TENM2
Column: 41540_2019_90_MOESM4_ESM.xlsx-CRC_GeneSets-Unnamed_1000
Caption: of the data, the clusters of co-expression (subsequently referred to as modules, Supplemental Table **2**)  Supplemental Table 2

Genes (9): KCNA5, KRT75, MEF2C, MMP19, SEC61A1, SULT2B1, TAF8, TERT, TMEM181
Column: 41540_2019_90_MOESM4_ESM.xlsx-CRC_GeneSets-Unnamed_1001
Caption: of the data, the clusters of co-expression (subsequently referred to as modules, Supplemental Table **2**)  Supplemental Table 2

Genes (8): KCNB2, KRT76, MEF2D, SELENOH, SUMF1, TAF15, TEX13A, TMEM260
Column: 41540_2019_90_MOESM4_ESM.xlsx-CRC_GeneSets-Unnamed_1002
Caption: of the data, the clusters of co-expression (subsequently referred to as modules, Supplemental Table **2**)  Supplemental Table 2

Genes (9): KCNC1, KRT77, MMRN1, SELENON, SPATA2L, SUOX, TARBP2, TEX35, TMEM267
Column: 41540_2019_90_MOESM4_ESM.xlsx-CRC_GeneSets-Unnamed_1003
Caption: of the data, the clusters of co-expression (subsequently referred to as modules, Supplemental Table **2**)  Supplemental Table 2

Genes (10): KCNC2, KRT82, MEGF8, MMRN2, SELENOW, SPATA21, SUSD1, TBC1D12, TF, TMEM268
Column: 41540_2019_90_MOESM4_ESM.xlsx-CRC_GeneSets-Unnamed_1004
Caption: of the data, the clusters of co-expression (subsequently referred to as modules, Supplemental Table **2**)  Supplemental Table 2

Genes (9): KCND1, KRT83, MEGF10, MN1, SPATA31C2, SVIP, TBC1D15, TFAP2E, TNFRSF25
Column: 41540_2019_90_MOESM4_ESM.xlsx-CRC_GeneSets-Unnamed_1005
Caption: of the data, the clusters of co-expression (subsequently referred to as modules, Supplemental Table **2**)  Supplemental Table 2

Genes (10): KCNE2, KRT85, MEIS1, MOXD1, SETD1A, SPATC1, SYNE4, TBK1, TFR2, TNKS2
Column: 41540_2019_90_MOESM4_ESM.xlsx-CRC_GeneSets-Unnamed_1006
Caption: of the data, the clusters of co-expression (subsequently referred to as modules, Supplemental Table **2**)  Supplemental Table 2

Genes (10): KCNG1, KRTAP1-1, MEIS2, MPDZ, SETD1B, SPEF1, SYS1, TBP, TH, TNPO1
Column: 41540_2019_90_MOESM4_ESM.xlsx-CRC_GeneSets-Unnamed_1007
Caption: of the data, the clusters of co-expression (subsequently referred to as modules, Supplemental Table **2**)  Supplemental Table 2

Genes (9): KCNG3, KRTAP1-3, MEIS3, MPPED2, SETD6, SPNS3, TBPL1, THAP1, TNRC6A
Column: 41540_2019_90_MOESM4_ESM.xlsx-CRC_GeneSets-Unnamed_1008
Caption: of the data, the clusters of co-expression (subsequently referred to as modules, Supplemental Table **2**)  Supplemental Table 2

Genes (8): KCNH7, MRAS, SF1, SPPL2C, TAF4, TBX19, THAP2, TMC6
Column: 41540_2019_90_MOESM4_ESM.xlsx-CRC_GeneSets-Unnamed_1009
Caption: of the data, the clusters of co-expression (subsequently referred to as modules, Supplemental Table **2**)  Supplemental Table 2

Genes (8): KCNIP1, MEOX1, MRC2, SF3A2, TBC1D24, TCHP, TIAM2, TOGARAM1
Column: 41540_2019_90_MOESM4_ESM.xlsx-CRC_GeneSets-Unnamed_1010
Caption: of the data, the clusters of co-expression (subsequently referred to as modules, Supplemental Table **2**)  Supplemental Table 2

Genes (9): KCNIP2, KRTAP3-1, MEOX2, MRGPRF, SF3B2, SPRR2B, TBX3, TCTN3, TOP2B
Column: 41540_2019_90_MOESM4_ESM.xlsx-CRC_GeneSets-Unnamed_1011
Caption: of the data, the clusters of co-expression (subsequently referred to as modules, Supplemental Table **2**)  Supplemental Table 2

Genes (9): KCNIP4, KRTAP4-1, MERTK, MRPS21, SF3B3, SRCIN1, TBXAS1, TDG, TLE6
Column: 41540_2019_90_MOESM4_ESM.xlsx-CRC_GeneSets-Unnamed_1012
Caption: of the data, the clusters of co-expression (subsequently referred to as modules, Supplemental Table **2**)  Supplemental Table 2

Genes (10): IRAG1, KCNJ1, KRTAP4-2, SF3B4, SRD5A2, TCF7, TEAD4, TLX2, TMT1A, TPPP
Column: 41540_2019_90_MOESM4_ESM.xlsx-CRC_GeneSets-Unnamed_1013
Caption: of the data, the clusters of co-expression (subsequently referred to as modules, Supplemental Table **2**)  Supplemental Table 2

Genes (10): KCNJ6, KRTAP4-4, MFAP2, MS4A14, SFPQ, SRPK3, TCFL5, TEC, TMCC2, TPR
Column: 41540_2019_90_MOESM4_ESM.xlsx-CRC_GeneSets-Unnamed_1014
Caption: of the data, the clusters of co-expression (subsequently referred to as modules, Supplemental Table **2**)  Supplemental Table 2

Genes (8): KCNJ12, KRTAP4-5, MFAP4, MSANTD3, SFSWAP, TET3, TMEM44, TRA2A
Column: 41540_2019_90_MOESM4_ESM.xlsx-CRC_GeneSets-Unnamed_1015
Caption: of the data, the clusters of co-expression (subsequently referred to as modules, Supplemental Table **2**)  Supplemental Table 2

Genes (8): IFT54, KCNJ13, KRTAP4-6, MFAP5, SGF29, SSTR5, TDP2, TFAM
Column: 41540_2019_90_MOESM4_ESM.xlsx-CRC_GeneSets-Unnamed_1016
Caption: of the data, the clusters of co-expression (subsequently referred to as modules, Supplemental Table **2**)  Supplemental Table 2

Genes (9): KCNK13, KRTAP4-8, MFGE8, MSC, SGSM1, SSU72L3, TEAD2, TFB1M, TMEM67
Column: 41540_2019_90_MOESM4_ESM.xlsx-CRC_GeneSets-Unnamed_1017
Caption: of the data, the clusters of co-expression (subsequently referred to as modules, Supplemental Table **2**)  Supplemental Table 2

Genes (8): KCNK16, KRTAP4-9, SGTA, ST3GAL2, TEKT5, TFCP2, TMEM91, TRAPPC13
Column: 41540_2019_90_MOESM4_ESM.xlsx-CRC_GeneSets-Unnamed_1018
Caption: of the data, the clusters of co-expression (subsequently referred to as modules, Supplemental Table **2**)  Supplemental Table 2

Genes (9): KCNK17, KRTAP4-12, MSN, SH2B1, ST6GALNAC4, TEX44, TGFBRAP1, TMEM114, TRDMT1
Column: 41540_2019_90_MOESM4_ESM.xlsx-CRC_GeneSets-Unnamed_1019
Caption: of the data, the clusters of co-expression (subsequently referred to as modules, Supplemental Table **2**)  Supplemental Table 2

Genes (9): KCNMB2, KRTAP5-8, MGP, MSRB3, SAXO5, SH2D3A, STEAP1B, THADA, TRIM4
Column: 41540_2019_90_MOESM4_ESM.xlsx-CRC_GeneSets-Unnamed_1020
Caption: of the data, the clusters of co-expression (subsequently referred to as modules, Supplemental Table **2**)  Supplemental Table 2

Genes (7): MICAL2, PWWP3B, SH3BP5L, SPMIP11, THAP4, TMEM132E, TRIM26
Column: 41540_2019_90_MOESM4_ESM.xlsx-CRC_GeneSets-Unnamed_1021
Caption: of the data, the clusters of co-expression (subsequently referred to as modules, Supplemental Table **2**)  Supplemental Table 2

Genes (10): KCNQ3, KRTAP7-1, MICU3, MUSTN1, SH3GL1, STIM1, TFCP2L1, THNSL1, TMEM151B, TRIM41
Column: 41540_2019_90_MOESM4_ESM.xlsx-CRC_GeneSets-Unnamed_1022
Caption: of the data, the clusters of co-expression (subsequently referred to as modules, Supplemental Table **2**)  Supplemental Table 2

Genes (9): KCNQ5, KRTAP9-4, MINDY2, MXRA5, SH3GL3, STXBP5L, TFDP2, THOC6, TMEM154
Column: 41540_2019_90_MOESM4_ESM.xlsx-CRC_GeneSets-Unnamed_1023
Caption: of the data, the clusters of co-expression (subsequently referred to as modules, Supplemental Table **2**)  Supplemental Table 2

Genes (8): KCNRG, KRTAP9-9, MXRA7, SHD, SULT1C2, TGFBI, TMEM179, TRIM45
Column: 41540_2019_90_MOESM4_ESM.xlsx-CRC_GeneSets-Unnamed_1024
Caption: of the data, the clusters of co-expression (subsequently referred to as modules, Supplemental Table **2**)  Supplemental Table 2

Genes (8): KCTD16, MXRA8, SHKBP1, SULT4A1, TGIF2, THUMPD1, TMEM239, TRIM52
Column: 41540_2019_90_MOESM4_ESM.xlsx-CRC_GeneSets-Unnamed_1025
Caption: of the data, the clusters of co-expression (subsequently referred to as modules, Supplemental Table **2**)  Supplemental Table 2

Genes (8): KCTD21, KRTAP10-11, MYADM, SIPA1, SVOP, THUMPD2, TMEM242, TRIM66
Column: 41540_2019_90_MOESM4_ESM.xlsx-CRC_GeneSets-Unnamed_1026
Caption: of the data, the clusters of co-expression (subsequently referred to as modules, Supplemental Table **2**)  Supplemental Table 2

Genes (9): CATSPERH, KDM6B, KRTAP13-1, MYCT1, SIPA1L3, SYCE1, TGM2, TIAL1, TRIM73
Column: 41540_2019_90_MOESM4_ESM.xlsx-CRC_GeneSets-Unnamed_1027
Caption: of the data, the clusters of co-expression (subsequently referred to as modules, Supplemental Table **2**)  Supplemental Table 2

Genes (8): KHDRBS2, KY, MYH9, SIRT6, SYCE1L, TGOLN2, TIGAR, TMPRSS11E
Column: 41540_2019_90_MOESM4_ESM.xlsx-CRC_GeneSets-Unnamed_1028
Caption: of the data, the clusters of co-expression (subsequently referred to as modules, Supplemental Table **2**)  Supplemental Table 2

Genes (8): L3MBTL4, MYH10, SKP2, SYCE3, TIMELESS, TINAG, TMSB4Y, TRMT10A
Column: 41540_2019_90_MOESM4_ESM.xlsx-CRC_GeneSets-Unnamed_1029
Caption: of the data, the clusters of co-expression (subsequently referred to as modules, Supplemental Table **2**)  Supplemental Table 2

Genes (9): LAIR2, MACF1, MYH11, SLAMF9, SYP, TIMM23B, TLCD2, TNFRSF8, TRMT10B
Column: 41540_2019_90_MOESM4_ESM.xlsx-CRC_GeneSets-Unnamed_1030
Caption: of the data, the clusters of co-expression (subsequently referred to as modules, Supplemental Table **2**)  Supplemental Table 2

Genes (9): KIAA1210, LAMB4, MITF, MYL6B, SLC1A4, SYT5, TLDC2, TNFRSF10C, TRMT13
Column: 41540_2019_90_MOESM4_ESM.xlsx-CRC_GeneSets-Unnamed_1031
Caption: of the data, the clusters of co-expression (subsequently referred to as modules, Supplemental Table **2**)  Supplemental Table 2

Genes (10): ELAPOR2, LARGE1, MKX, MYL9, SLC1A5, SYTL4, TLE2, TLR4, TNFRSF18, TRNT1
Column: 41540_2019_90_MOESM4_ESM.xlsx-CRC_GeneSets-Unnamed_1032
Caption: of the data, the clusters of co-expression (subsequently referred to as modules, Supplemental Table **2**)  Supplemental Table 2

Genes (10): LBP, MLLT11, MYLK, RO60, SLC2A4RG, TAC4, TM4SF5, TMBIM6, TNFSF14, TRMT9B
Column: 41540_2019_90_MOESM4_ESM.xlsx-CRC_GeneSets-Unnamed_1033
Caption: of the data, the clusters of co-expression (subsequently referred to as modules, Supplemental Table **2**)  Supplemental Table 2

Genes (8): MMP2, MYO5A, SLC3A2, TAF3, TM9SF3, TMED2, TNFSF15, TSPYL1
Column: 41540_2019_90_MOESM4_ESM.xlsx-CRC_GeneSets-Unnamed_1034
Caption: of the data, the clusters of co-expression (subsequently referred to as modules, Supplemental Table **2**)  Supplemental Table 2

Genes (10): KIF5A, LCA5L, MMP11, MYO15A, RXYLT1, SLC4A10, TAF13, TM9SF4, TNP2, TTC3
Column: 41540_2019_90_MOESM4_ESM.xlsx-CRC_GeneSets-Unnamed_1035
Caption: of the data, the clusters of co-expression (subsequently referred to as modules, Supplemental Table **2**)  Supplemental Table 2

Genes (8): KIF6, MMP13, MYOCD, SLC5A2, TARS3, TMC7, TMEM18, TTC14
Column: 41540_2019_90_MOESM4_ESM.xlsx-CRC_GeneSets-Unnamed_1036
Caption: of the data, the clusters of co-expression (subsequently referred to as modules, Supplemental Table **2**)  Supplemental Table 2

Genes (9): FAABTP, KIF21B, LCE1E, MMP14, MYOF, SLC5A9, TAS2R5, TMCO6, TUBE1
Column: 41540_2019_90_MOESM4_ESM.xlsx-CRC_GeneSets-Unnamed_1037
Caption: of the data, the clusters of co-expression (subsequently referred to as modules, Supplemental Table **2**)  Supplemental Table 2

Genes (7): LDHAL6A, MMP19, MYOM1, SLC7A5, TMED6, TMEM35B, TUG1
Column: 41540_2019_90_MOESM4_ESM.xlsx-CRC_GeneSets-Unnamed_1038
Caption: of the data, the clusters of co-expression (subsequently referred to as modules, Supplemental Table **2**)  Supplemental Table 2

Genes (8): LDHAL6B, MYOT, SLC7A6OS, TBXA2R, TMEM39A, TMEM8B, TP53BP2, TULP3
Column: 41540_2019_90_MOESM4_ESM.xlsx-CRC_GeneSets-Unnamed_1039
Caption: of the data, the clusters of co-expression (subsequently referred to as modules, Supplemental Table **2**)  Supplemental Table 2

Genes (9): CLTRN, LECT2, MMRN1, NAALADL1, SLC9B2, TCEA2, TMEM69, TP53TG5, TXK
Column: 41540_2019_90_MOESM4_ESM.xlsx-CRC_GeneSets-Unnamed_1040
Caption: of the data, the clusters of co-expression (subsequently referred to as modules, Supplemental Table **2**)  Supplemental Table 2

Genes (10): KIR2DL3, LEFTY2, MMRN2, NAB2, SLC25A29, TEKT2, TMEM41B, TMEM71, TP73, TXNDC16
Column: 41540_2019_90_MOESM4_ESM.xlsx-CRC_GeneSets-Unnamed_1041
Caption: of the data, the clusters of co-expression (subsequently referred to as modules, Supplemental Table **2**)  Supplemental Table 2

Genes (10): KIR2DL5A, LENEP, MN1, NABP1, SLC29A2, TENM2, TLCD4, TMEM80, TPO, TYK2
Column: 41540_2019_90_MOESM4_ESM.xlsx-CRC_GeneSets-Unnamed_1042
Caption: of the data, the clusters of co-expression (subsequently referred to as modules, Supplemental Table **2**)  Supplemental Table 2

Genes (10): KIR2DS1, LETM2, MOXD1, NAP1L2, SLC35F2, TERT, TMEM165, TMEM63C, TPSD1, UACA
Column: 41540_2019_90_MOESM4_ESM.xlsx-CRC_GeneSets-Unnamed_1043
Caption: of the data, the clusters of co-expression (subsequently referred to as modules, Supplemental Table **2**)  Supplemental Table 2

Genes (10): KIR2DS2, LGALS12, MPDZ, NAP1L3, SLC37A4, TEX13A, TMEM177, TMEM72, TRAPPC3L, UBE4A
Column: 41540_2019_90_MOESM4_ESM.xlsx-CRC_GeneSets-Unnamed_1044
Caption: of the data, the clusters of co-expression (subsequently referred to as modules, Supplemental Table **2**)  Supplemental Table 2

Genes (9): KIR2DS3, LGALS13, MPPED2, NAP1L5, SLC38A7, TEX35, TMEM182, TMEM87B, UBN1
Column: 41540_2019_90_MOESM4_ESM.xlsx-CRC_GeneSets-Unnamed_1045
Caption: of the data, the clusters of co-expression (subsequently referred to as modules, Supplemental Table **2**)  Supplemental Table 2

Genes (10): KIR2DS5, LGALS14, MRAS, NAV1, SLC39A3, TF, TMEM106C, TMEM185B, TREH, UBN2
Column: 41540_2019_90_MOESM4_ESM.xlsx-CRC_GeneSets-Unnamed_1046
Caption: of the data, the clusters of co-expression (subsequently referred to as modules, Supplemental Table **2**)  Supplemental Table 2

Genes (8): LHFPL1, MRC2, NAV3, SLC43A1, TFAP2E, TMEM131, TREML2, UBR3
Column: 41540_2019_90_MOESM4_ESM.xlsx-CRC_GeneSets-Unnamed_1047
Caption: of the data, the clusters of co-expression (subsequently referred to as modules, Supplemental Table **2**)  Supplemental Table 2

Paper: PMC6459838 (part 33 of 35)
